Paper: PMC13681123
Source: Rummagene, which extracts columns of genes from supplementary tables. Genes are given as human symbols even where the study used another organism, and not in the table's order.

Column: medi-105-e51078-s007.xlsx-S4A_Group-feature; medi-105-e51078-s007.xlsx-S4B_Models-feature
Genes (46): ADORA2A BTLA BTNL2 CD160 CD200 CD200R1 CD244 CD27 CD274 CD276 CD28 CD40 CD40LG CD44 CD48 CD70 CD80 CD86 CTLA4 HAVCR2 HHLA2 ICOS ICOSLG IDO1 IDO2 KIR3DL1 LAG3 LAIR1 LGALS9 NRP1 PDCD1 PDCD1LG2 TIGIT TMIGD2 TNFRSF14 TNFRSF18 TNFRSF25 TNFRSF4 TNFRSF8 TNFRSF9 TNFSF14 TNFSF15 TNFSF18 TNFSF4 TNFSF9 VTCN1
